Paper: PMC9706707 (part 4 of 20)
Source: Rummagene, which extracts columns of genes from supplementary tables. Genes are given as human symbols even where the study used another organism, and not in the table's order.

Column: mmc8.xlsx-All_conserved-Unnamed_3
Genes (999): CPEB4 ABHD11 VPS37B KCNH7 PLCG1 SCN2A GMEB2 STIL SLC5A8 PCYT2 LIPA C18orf63 DBT PRIM2 FLT1 SLC25A13 SMCHD1 SACS LGR5 ACAN SLC35F1 GABRA3 HOXD8 HS3ST5 FLT3 PLA2G12B SNTG1 CRYBA1 B4GALT5 NUP37 CAMK1G HS3ST2 SLCO1C1 CACNB3 RNF25 AP2S1 ARID1B IYD CRYBA2 PEX6 SLC15A5 RHAG TMX3 VPS16 PI15 SERPINB5 RCC1L ANGPTL1 ASIC5 BMP10 MEIS2 DGKG DPH2 SNRPF NABP2 SEMA3F WDR75 CNOT4 LRP1B LMCD1 MMRN1 TDG CHDH CCNA1 GPR119 HTR2A WNT3A TMPRSS15 CCDC172 MYBPC1 SCFD1 CHRDL1 SHOC2 CDC27 PSMD13 HRH2 CORIN ARL5A SYNPR CRTAC1 EXOC5 ARPP21 CNNM1 LRRC2 GRIK3 KCNF1 SYT13 ARSI DHRS3 MAD2L1BP PINX1 RPS6KB2 ACTR5 TCP11L2 PHIP NDE1 KIF6 PIAS4 SAMTOR FSTL5 CPLX4 ASTN1 RBP3 GPR162 RIF1 LYPLA2 ACMSD MC5R PMVK CLCA2 MAMDC2 USP24 BARX2 GUCY1A2 PHYHIP P2RX2 SLC2A10 MALT1 TUFT1 CPXM2 ZDHHC17 LRRTM4 TAF8 DNA2 DMC1 AMPD2 POLK SIK3 VSTM2A GSE1 HOXD13 GALNT14 PREX1 DOCK8 STRIP2 SORT1 PIWIL1 TAB1 KITLG GABRB3 DPP6 CDPF1 MSN CCDC102A GNPDA1 DYNC1LI1 CZIB COPS5 SCN10A ATP10D CLVS2 TRPC7 CLEC16A BRINP3 MCM5 NKX2-5 CMTM7 HABP4 AHSG SLC5A11 CAV1 RMND5A EVI5L TRHR BMF TMEM33 VPS50 SPP2 FAR1 ITPA ARMC8 WNT2 STMN2 ADCY5 DPP10 C1QBP BRF2 SULF1 DMXL1 TBCD CERK PDE1A ARHGEF11 CLDN19 LIG4 GTF2A1 IL6 CRTAM FIRRM CHRNA9 SLC44A3 ITPRIPL2 EN2 USP38 APCDD1 ZDHHC16 AACS CLPS SAMD5 C8A DNAAF1 ALS2 LDB1 SHLD1 NARS2 TNFSF8 ACOT8 ODF1 GDE1 ERGIC2 ANKS1A PMM1 TEF G6PC1 ZFHX4 SAXO6 VPS13D HNF4G LPAR4 FABP1 LMX1B SPPL2A PARPBP ASH1L RGS13 GFAP HSPG2 LANCL1 GGA1 ASB6 NCLN CCDC60 DDX54 VWF NR1H4 TNFRSF13C C8B RXRG SLC16A3 OSBPL8 RAG1 TMOD4 RNASEL ZFYVE19 GDF6 ANAPC7 SLC1A3 AAR2 EPS8 ANKRD34B CNTN4 ONECUT1 WNT7B GABRA2 GABRA5 SLAIN2 TCF21 MICU1 PRR16 PSMA4 CENATAC NUP85 GPRC5C ELFN2 EIPR1 CASP3 DGKI TSHB HIP1R ASPN DDX23 FOXA1 PHB1 USP15 PLCZ1 POLG ANXA10 IFT122 RAP2C ZNF830 ITGA8 GALNT16 COL12A1 EGR4 VGLL2 RFX6 MMP27 PIRT MYADML2 PTPRZ1 DCAF15 LIN54 LAG3 ZZZ3 SLC20A2 CHL1 GTF3C1 SLC13A2 SLITRK3 TKFC P2RY14 ZFPM2 PDZRN4 KRT23 FGF10 EVX1 TMEM161A UPK1B SRMS EPC2 NKAIN3 GALE ENTPD7 DENND2B PIAS2 NCAM2 IBA57 A4GNT CFAP144 CDC50A FARSA CHRNA3 MYPN NFASC HOXD3 F2RL2 ELAVL2 PITX1 PLEKHM1 TLN2 KIAA1217 ATL2 CDH6 SLC25A21 SLC35D3 CHMP2B ARFGEF1 TAF1C IGSF6 CACNG7 GCN1 EDEM3 RAI14 RTF2 DMRT2 INA GRM4 DLX6 PIKFYVE UMPS KCNT2 NWD2 PARD3B FAM117A SOX9 IGFBP5 KCNK10 SKIC3 MLST8 OTC KRT12 SYT9 GC RFC3 NPY2R TINAG SLC32A1 NCAPD2 BBX JMJD6 CHRM2 HRH3 VGLL3 IPO13 IL2RA ZNF827 TSC2 SDSL VEZF1 RORC EHF DCDC2 RFC1 EEA1 ADPRS MACF1 LMNB2 RANBP3 ADGRG7 ROBO2 PLPPR1 RARRES2 PEX14 LSM4 HVCN1 LONP1 NPY1R PPIP5K2 THOP1 NSUN7 NGLY1 SP5 ENOX1 CNOT6L WAPL CDC37 CSMD1 IL6R LSG1 MBNL1 FGG SLC35B1 KCNV1 MVB12B MRPL20 GJA4 RASSF9 CDK2 CHAC1 GABRA4 MED24 FLRT2 C6 FAM234A CXCL14 CENPP SPHKAP PDK2 PTHLH ICE2 AQP4 FFAR2 KMT2C AGTR2 GLRB CDC73 VPS72 MAEA VAMP4 EDIL3 GLRA3 CAMKV CFAP65 PTGFR WDR37 MARCKSL1 TEPSIN CNTNAP1 ZNF644 TEAD1 APBA3 ADAMTS19 FAM193B CCNI RAB8B LIN28B MINDY3 FAM162A NUP188 HOXB5 MED18 PIK3C2A DMRT3 SLC6A13 SLC37A4 KATNB1 GRIA2 BARX1 PCM1 RARG TEAD3 BTAF1 ASPSCR1 NEU3 CABP7 RPRM MMS19 SLC10A2 AARS1 STXBP6 SLC18A3 MDFI SOD3 SPP1 IRF8 MST1R FIBIN CAV2 GLE1 DNAJC5B ATAD2B MAT1A TYRP1 ZNF692 COQ9 GAD1 UBE3A CDH18 TBX5 AQP11 RPGRIP1L LRFN5 GFRA2 TTC29 DENND4A RUVBL2 NOC3L IP6K3 HSPA9 KLHL27 NEIL3 ARHGAP18 CLDN16 SLC6A11 SORCS1 ATF2 SLITRK6 TOX3 PLPPR4 DPF1 MVD FN1 ENPEP HDGF TMEM50A CAMKK1 FBXO38 MEAK7 NPFFR1 NFKB2 TSPAN1 DPT LRRC18 KDM7A MKX NRSN1 TTC14 PTPRO SLC6A7 PIF1 STXBP5 PTPRU CALCR PTPRC NUP93 RIBC2 TCIM CLCA1 TDRD5 CLDN18 ZMYND12 MGME1 HOXC6 IK APP RAG2 DENND6A SERPIND1 RGS8 LRRTM1 ELMOD1 SLC6A15 PNPT1 XKR7 ZDHHC23 TRIM8 SPAG9 RRP9 IPO7 TXNDC15 RSPO2 TMEM161B PLSCR5 SUPV3L1 NALCN TBC1D12 DOCK10 COCH KRT80 RCC1 BRWD1 SCRT1 CD34 PGK1 TRAPPC11 MED11 WEE1 HINT3 ABI1 HTR1B WFS1 ATG9B TUBD1 ROGDI SIX2 RGMB GFUS FAM135B ARL14EP MIOS PPP3CA RSPO1 GIP SPRYD3 KCNRG GNPTAB ZCCHC24 ZDHHC14 WNT8B RRM2B ANKS3 SLC4A2 TBX3 FUT9 SLC27A4 GRIA4 NUDCD1 UST TIA1 JAK1 HNRNPLL ATOH7 MAEL RTKN2 MRPL45 VSTM4 WNT6 ONECUT2 AGT CALB2 CAT BACH1 SCNN1B OTX1 ZBTB43 SPATA16 USP5 CLK3 NTS FAM13C MBOAT2 RGS7BP SRF VBP1 INHA UBTF ZNF143 AARS2 PPP1R1C XYLT2 ADD3 NRN1 SLC39A12 COL9A1 ISL1 TFAP2B GMPPA TM2D2 FRA10AC1 PTPRD M6PR QPCT RD3L MPP2 RBM6 MGA AHSA1 ADNP2 CPB1 CAV3 SLC16A2 SMTNL2 MC4R DMRT1 GPATCH8 MFSD6 ARHGAP45 ACTR1A APPL2 TBCCD1 MELK DHX40 CNTN6 GRM1 VCPIP1 RNF126 TRIM50 EIF3B HTR3A SNRPC GABRB2 POGZ IL19 SPPL2B ABCD3 MAPK8 ODR4 CSRP1 SMARCAD1 DOP1A PPP6R3 SLC30A3 TNC EDNRB CPLX1 RRH ITGA3 PPFIA4 RXFP1 DOCK2 GLDN CREBRF DYNC1H1 RASSF10 CEP250 TLE4 TLE2 STING1 NUP107 RCBTB2 CNPPD1 BPIFC MRPL40 LRRC47 SNCG DESI1 INSYN2B ABCC9 HK1 DHRS9 GPX8 CHRNA7 GPR85 ADGRB3 CBX8 TFRC TMEM242 PIAS1 GRIN2B ITGA2 DPM2 CDS1 G2E3 ACAP1 COLEC12 UQCRC1 DCTN1 VEGFC SCAP ASIC4 PIGV PARS2 COL8A1 DBX2 EPYC ZNF366 PCDH7 PKDCC HTR2B NKX1-2 KBTBD13 HAPLN1 NEK1 OVOL2 NDFIP1 CREG2 SMPX CKAP5 DENND2A EDEM2 ANKIB1 P2RX1 CWF19L2 ZNF687 NMBR FAM163B RBBP8NL BMP3 CPSF4 TRIM23 BNC1 SF3A3 GPR12 CSRP3 VAT1L CPA6 ADRA1A TIMM10 SMARCA2 WDR77 RBFOX1 STRA6 REEP4 PANK4 A1CF RELN ST8SIA4 ADAM12 TMOD3 G6PC3 LMLN POLA1 NOX4 AVPR1B PIK3CD ALG8 RIOX2 FANCI IP6K2 POLR1B SMCO3 EYA1 HOXD10 ZBTB17 SEMA7A PHF24 CDH22 OSR1 CSMD3 SLC25A1 PDLIM3 ST6GALNAC1 HSPBAP1 TMCC1 TRPC4 NDUFB3 CALHM5 PPIL6 SPDL1 ZNF804A HOXC11 SEMA3E CEP89 EBF2 NSL1 TRPM7 NOA1 PTPN5 YIPF6 METTL14 PAX5 IL21 YIPF1 STIM1 CADM2 HARS2 LCK MYO9A GJB5 ACER3 FASTK SAE1 WDFY2 HOXB6 RAB3B WASHC4 UNC5C INSC SYT1 EGFLAM ASCC3 SLC16A4 TMEM259 SEPTIN7 FILIP1 SLC30A2 ADGRG6 SLC5A9 PEX11G SIGMAR1 TXLNG HYOU1 ITGA4 MUSK NKX2-3 CRABP2 TAF4B ZDHHC20 HOOK3 LHX1 KIF2C CARS1 OPTC RAPGEF3 PAH CYYR1 NBEAL1 MED22 UQCRQ CCDC88C GCM2 FGF16 WHRN SOX17 IFNK FOXN1 TRIM63 ADGRL3 MACO1 MASTL SLC25A22 PHF3 RBMS1 DLX1 IRF2 CHAF1A UTRN FANCD2 IGSF21 IL22RA1 GALNT13 KCNJ3 CTNNB1 FHL5 SFXN1 ST8SIA2 FST RXYLT1 MSTN TMEM198 SLC12A5 DHX38 TRIM41 TLCD4 KCNG2 ERBIN KDM2B TRIM29 MINAR2 RER1 NDUFAF7 UBE2O SUGT1 PPP1R37 S1PR1 CRELD2 GJD2 MAPKAPK2 MRPS11 MMP16 RSPO3 PAX3 R3HDM4 HMGCLL1 FIGN TPPP2 TNMD RFX8 SEC13 WIPI2 TNFRSF19 RRP7A KCNK2 PDE10A ATR CHD7 AQP8 ECM2 EFTUD2 HRAS DLX3 ANO3 ZNF513 SP3 CTXN2 SLC9A9 TMED5 TRAFD1 PRDM2 SNAPC3 IHH HMGCS2 OSCP1 TINAGL1 PTCHD1 HOXC10 SECISBP2L RBP4 CPT2 RELCH MYT1L TIMM50 UHRF1 EYA4 PRRX1 PRDM14 GNAT3 THPO DHX30 ACKR4 F9 RGR GPR50 ZNF518A CYP7A1 HTRA3 KTN1 KLHL11 BANP

Column: mmc8.xlsx-All_conserved-Unnamed_4
Genes (998): KCNH2 ARMC1 SBDS EHD2 CYTH1 HOXC9 GPT2 POPDC2 TMEM132E KDF1 CAMSAP2 LINGO3 RTN1 DLC1 RUVBL2 TSC22D2 EVI5L CNOT9 SYTL4 PEX14 DNAJB12 DOHH FGF16 PSMB3 BCL9 RAD51C DDX1 GPX3 SNTG1 CHCHD1 SMARCB1 FARSA HAPLN2 COL8A1 NEK9 KLHDC4 PGK1 GEMIN6 CSF3R HAND2 NPR2 NCBP1 GSTM3 SCN2A ALAD EFR3A TRH SAXO1 SMPD1 CIB1 SULT6B1 TNIP1 PARPBP THOC3 ANXA10 PRPF19 PSMD3 AKAP10 LSM4 AHSA1 SHLD1 YWHAH MERTK SLC37A2 ASH1L MAP1S SLC32A1 FLT4 TBC1D2 TTC9 MCOLN1 TIAL1 TBXA2R AGXT2 SIX2 PLXNA1 OGDH CKAP2L PAX2 N4BP1 RAB11FIP3 SLC38A7 SUPT6H SH2D3C NSUN4 XXYLT1 CALHM1 XPO7 METTL21A SLC39A12 USB1 DLX3 PRDM2 FAM110D GRIP2 OLFM2 NET1 POR CNOT2 ADAMTS2 SNX11 MRPL18 PAH MORN4 GC PLIN1 MATK NIBAN2 SLC41A1 ACTN4 POLH EPHA2 FCHO1 GFI1B TMEM39A TRDMT1 E2F7 ADGRB1 POLR2F WASHC5 EEF1A2 SLC6A5 CPB2 USP5 DNMT3A DDX23 RBPJL LAMC1 ARHGAP18 CDK12 AKTIP CEL UBALD2 HOXC10 SLC30A5 TMEM198 NTSR1 FDX1 TLCD1 ODF2 NBAS BAHD1 FH TIMM22 ISLR TMEM131 C18orf63 ENPEP CTR9 SMTN CEP78 CHRNB3 ZNF362 POU1F1 C1orf52 TBC1D22B LRTM2 TCF3 CERS2 DLL4 STRIP1 ADCY2 GPRC5C PSD2 MRPL27 NKX2-5 MME CDH22 SNX27 MYMK SAV1 SLC5A9 DNMBP KIAA0513 MICU3 BPIFC VRK1 CABP7 TFAP4 EXOC3L1 ESRRB KCTD16 MMP15 DYTN ATP6V1C1 CLN6 CPB1 TBX5 MPV17L2 TRIM63 TM9SF2 PIAS4 IER5L MYOZ1 SETD2 MAPKAPK2 FAT2 FERMT2 STAP1 NUP153 NPY5R EPS8L3 SOD3 GPX8 ARCN1 DCN SLC15A5 ARHGAP45 NCOA5 LRP8 DHRS7C DAGLA HOXD10 AMOT PRDM10 VPS45 LRRC4C CRHR2 MNT ASB6 SEMA3G EFNB1 SLC38A8 RACGAP1 PCNA UBL7 DCLK2 FAM81B FZD7 LMNB2 IRX5 STAT3 TUBG1 EPHB3 FGB BAIAP2 DPCD TFAP2B SFXN5 NCKIPSD CPSF2 MCAM PSMA5 POC1B HIVEP2 RFX6 DMRT1 CPXM1 PSPH GOT1 GGA1 SVEP1 CA8 STARD8 SLC9A1 LRRTM3 KANSL1 NFE2L1 SLC22A7 F9 CCT7 PLEKHM2 TTC7B MAEA BPNT1 NXPH2 TRIM50 C1QL2 CHRNG VMA12 PFN4 GPM6B TENT5B NFIC GIP DMRT3 WNT3A NHSL1 KCNK2 LRRC1 KCNG1 MRPL47 SIN3A DUSP23 PUM1 LRRC10 CDC20B NDRG4 HAUS1 COLEC12 NTMT1 ZNF827 CACNG3 MED24 GLA ZBTB1 AAAS GHITM RGMA LIN28B PLCB4 ITFG1 ODF1 AARS1 NCLN ASCC1 SLC11A1 BLZF1 CLTB ARHGEF16 BMP5 SLC35F4 MELK ROR1 RFC5 CSK RNF41 IMMT ABRACL ANKRD13B FUBP3 DRC11 TGM2 EDRF1 CEP131 LSS PCYT1B LAG3 TBL3 PLSCR5 CALR SLC2A2 CSRP3 TRIM3 SRMS PTHLH PCMT1 DTL POP4 TIE1 SIM2 RECK LDLRAD4 SETD6 EIF4G2 LBX2 DLK1 PEX6 DNAI3 LIPA EIF2D SIRT2 KLHL1 LHX1 LMF2 IK GRM1 LOXL3 VIT TFCP2 TRIM62 CLDN19 RHBDF2 GADD45A SLITRK1 ONECUT1 TCF7L2 SCFD1 KCNAB2 ACAA2 RECQL AXIN1 NID1 YJU2 TACR2 PLEKHA7 UBTF PLBD2 NTRK1 METTL9 FAAP100 GRIFIN AXIN2 ALPL TRIM55 TWF2 COQ8A GLRX3 YY1 SIRT6 PSMC5 CAV2 XKR7 COG6 GRB10 PSMD4 KCNC3 GSC EIF3G RCHY1 ANKRD29 PIK3C3 NXNL2 USP8 MAPDA IL18RAP DHX38 CYP1A2 TMEM114 SAP130 EEPD1 NDUFS1 LVRN TPPP2 GPATCH4 USH1G DCTN6 PPARD TOMM40L SLCO2A1 RAD17 PSMB2 WNT5A MSX2 ATP2C1 VEGFC CEMIP HDGF CSE1L GCM2 CACNG5 ID3 DDX5 NIPA2 ANKRD17 CAT BMP10 NPY YIPF5 URM1 VPS53 HNRNPU RHCG IDH1 MORN3 KLHL18 RRP9 HMOX2 FOXK2 TENT5D CD79B RAB23 HDAC4 SNRNP40 PSMA3 ARHGEF11 USP33 NMBR PAX6 NCOA1 PIN4 SIM1 RPRD2 SRI XPNPEP3 SPEN XPNPEP2 BLTP3A CSMD1 MCRS1 AP2S1 JMJD6 IRF7 INTS9 IL21 IFFO1 RSPO1 CALCR SMAP2 MSH3 KIRREL1 SP1 HOXC11 ST3GAL4 AKT2 IRS1 SLC29A4 SERPINI1 MAPK8IP1 NDUFS3 SLC38A10 MAP7 PRDM6 RHO WDR3 TRIM9 TRPC7 TUFT1 CASP9 MLLT10 SLC25A28 NKIRAS2 FOXG1 CYTH4 FGF18 FZD9 NFKBIB CACTIN STOML2 MICAL1 C2orf42 SPP1 EED WDR81 GABRR2 DCAF12 MGST3 PTPA PIPOX SGMS1 PTPRQ ZDHHC14 DPP9 MAP3K5 ORAI2 NEXN DTNA GALNT13 KCNK15 SNX22 SNX33 C9orf72 OTP NEIL1 DPYSL4 ALX3 DECR2 MAGI1 SLC37A4 SIGIRR RHOBTB1 MAPRE3 EXTL3 PRRC2C CACNG2 B3GNT9 HK2 RPP38 DPP4 CPA1 DHX58 FA2H KIRREL3 RGS19 BARX1 C22orf23 ADRB2 GJA3 GTF2E2 BAZ1B LPCAT1 RAPGEF1 HERC4 OTX1 NKX1-2 CHMP2A MVB12A FAM117A ALG5 FRMD7 ZBTB35 EGR4 LPAR2 RAI14 RTN4R DDX55 PAX3 VSX1 TCF15 FAM20A GPR142 CEP76 CHRM4 PTPRF ZMAT5 UNK FCRLA DLX2 HS3ST5 LRCH1 COLGALT2 NEU3 STXBP3 LIG4 PACSIN2 HSPH1 URB2 ELF3 NDUFB10 HARS2 SLC5A11 CLEC1A LGI3 CAMKK1 WDHD1 GRIK4 HSD17B7 HSPG2 RMI1 SCNN1G TSPAN15 HRAS TYR TAF8 ADAMTS9 FIG4 HADHB ADAMTS12 KCTD19 MRTFA PDCL2 ABCC8 ARHGAP29 PRIM2 RBM46 PRLH LEMD2 CLXN GABRA5 PFDN1 AGTPBP1 ZDHHC16 NFIA RWDD4 PSMB4 ACACA CHEK2 VIL1 VPS41 MRPL34 CCNA1 GPR26 DRAP1 SFXN2 EIF3L FGFR4 KRT20 MRPL45 IGF2BP2 CREB3 BRINP1 TRPC5 ST14 PGAP2 PLCZ1 FTSJ3 PSMD11 OLFML2B MACF1 ITPR1 LHX9 ZFPM2 SLC38A12 NGF SH3YL1 CEP44 MYO1A CLDN3 KIF6 SRCIN1 MARS1 NPRL3 TELO2 CRLF1 UMPS STRAP PSMC2 CER1 ANGPTL4 ITSN1 PCBD1 CHD7 MLXIPL RAPGEF3 TNRC6A HAT1 MCM5 RAD21 USO1 ARHGAP26 DYSF CFAP77 SMO CYP7A1 MTMR4 RBBP8NL NPEPPS ZPR1 CTSA GPATCH8 ACOT8 KAT2A ALG6 YJU2B RIOX2 ITGB5 GSG1 CTPS1 AIG1 TRIM35 GFUS CORO6 CFAP221 PCDH1 NOL6 CDC37 CCNF PAF1 WDR31 WDFY3 TRMT10C TMEM128 INSIG1 SLC24A2 SLC2A12 ANXA6 JAKMIP3 GCM1 ARPC3 MLST8 VWA3A COL26A1 DGKG GNAI2 RUSC2 GRIA1 SPPL2B RNF122 OTOP1 ING2 CDH7 SPATA4 CHRNA3 CFAP65 HES5 CARMIL3 TTC28 CPLX3 ATOH7 ZC3H18 CNTN1 SSRP1 CERK USP48 PPARG RPS6KB2 DIPK1A PPP4R1 CHRNA4 IGSF3 WNT7A LYPLAL1 PCDH10 STOML1 COQ5 EN2 ANKRD1 XRN2 FGG ZMAT4 RFX2 NDUFAB1 CZIB LZTFL1 GALNT7 RABGAP1 KIF21B DIAPH3 RBP3 RARS1 ZFYVE9 NDUFB9 TEKT5 TFEB FSHR CASP7 CDC73 ANKRD2 CTNNA1 NMUR2 HEY2 EIF3A BOC HM13 CFAP20 CSMD3 NPM3 PDSS1 CENPL DLX6 WNK1 PITX1 ANPEP GIGYF2 GRM7 ABCB9 CNPPD1 RD3L NFATC2 GMNN AFAP1L1 RARG HMGCR CRY2 TBX20 GCC1 ADCK1 SHOC1 OXR1 CD164L2 C8A NXPH4 DHRS3 ELP4 SP5 TMEM53 CFD NCAPH HIP1 YEATS2 LRFN2 CHRD NR2F6 PLEKHG5 PTGES WDTC1 BCORL1 SUCLG2 TMEM209 RNASE10 HOXD13 CHMP1A UQCRQ SMG6 ILF2 ACE2 PNMT GRM4 INHBC NOG TYW5 LPAR1 SYT12 NETO1 NMUR1 EBF4 CSRP1 KPNB1 RBFOX3 SGF29 PRPF4 MPC2 RASGRF1 TAGLN CADM3 GPR55 FSD1 ZBTB17 PNPT1 FEZ2 DRD3 RFC3 NARS2 SLC25A1 SPIRE1 MEX3B VGLL2 RELN UQCRC1 KIF2C ALS2 PRKAG1 SLC44A2 SPATA17 DBX2 RIPK4 SLC12A5 ARNT RASGEF1C CCK PKNOX2 SLC27A4 PTK7 BROX DMGDH FAM120A MIPEP CTSC CDH6 TMEM35A EBF2 ILKAP PDHX EPN3 TIRAP OTOP3 SLC6A13 PANX2 CNGB3 AIFM1 TBR1 RFX8 NEK2 ABCF3 UBE2O INO80 UQCC1 SNAI1 CACNB1 FABP4 DPF1 OSR1 NT5C3B EIF5B RPTOR HDAC7 PPP1R27 ACOT7 RGR ATG9B ZDHHC9 ATP8B2 MSMO1 GATD1 MYADML2 SAMD4A ECEL1 EP300 ZNF609 DCTN1 RAD23A STMN4 MAB21L1 ARID5A KCNH5 CYP26C1 BACE1 TNN MID1IP1 WDR59 ATG5 TRAPPC3 PARD3 PI4KB FMNL1 PSMA4 TRIM8 SLC26A9 CTTNBP2 TLN1 FLNB OLFML2A SLC5A12 BDNF GRM3 DNAJB4 ARHGAP6 NAGPA BARHL1 CDC20 VPS39 ERP27 POU2AF1 SCTR CTSH PXN PRR7 HAL PDC POU4F3 CDH1 NEUROD4 DES MSL1 STAMBP KCNH4 ATG3 TOM1L1 NAPA BUD13 MCAT EFTUD2 PES1 PMM1 NUBP2 GATAD2B SLC25A25 SHTN1

Column: mmc8.xlsx-All_conserved-Unnamed_5
Genes (995): IDH1 STMN4 AEBP2 MTPN ADGRA2 ZSWIM3 NPTX1 TXLNB CNOT8 ACER3 ENG SIX2 PARD6B BCAN GAL TBX4 RORB PPP4R1 HSPA13 TACR1 NCKAP1 UPK1B TMEM59L STMN2 MAIP1 NUP210 WARS1 KIF2C RFX7 APOOL SIRAL1 RHCG PTHLH KCNE5 LPCAT1 ESF1 CGA WDR48 KERA PPP1R21 ALDH4A1 DECR1 ZDHHC17 POLR3A DOCK9 PHF24 SLC32A1 ELFN2 AFMID GP2 NELFE MOCOS HDAC3 CALCR HEY1 GPAM SLC26A9 BCS1L KCNH6 FGF9 COPS4 EEFSEC BANP CUL2 ALG3 IFNAR1 JAKMIP3 ARSA NPY EIPR1 GCM2 NDUFB6 EVC2 RAE1 ACTR3 EBF2 KLHL1 NOG GLRA2 PIRT COQ10B CTPS2 LY96 DAAM1 SOX9 MRPS30 SYT14 AP2A2 DNAJC1 ELMOD1 PRKCE CDC6 PECAM1 CDH20 CDK5R1 ZNF687 TRMT10C MID1IP1 MTPAP GFRAL KPNB1 TDRD5 KANSL2 STX2 ACTN4 RIOK3 BICRAL FOXP1 ARL3 IL18 ANGPT2 MINAR2 IPO11 CHRND ZBTB26 BSND PTPN1 PPIL4 DLGAP3 CPSF2 HOXB9 EPYC MBOAT2 VWA3A OPCML DLGAP5 SNX2 KCTD19 NDUFAF5 SPRED1 RASA2 KCNS1 BARX1 BRINP3 STT3B PENK EEF1A2 FBXO30 CER1 CHST8 TFAP2C PHTF1 RER1 ATP2A2 AK1 MAPDA SCN3A RHO IL12A ABHD13 ABCE1 RFX8 CHMP2B ANGPTL4 PPARA HSDL1 DHRS7C TBPL1 UBTF PRDX4 MCM6 KRT12 SPAST GPR153 KCNK5 CHST15 CCNH RYK AKIRIN2 ELMOD2 OSTN DERL1 PPP3CB OPRD1 KLHL30 ASCC3 ZCCHC8 AICDA HS3ST5 RSPH1 MRAP2 HOXC4 MGAT5 SLC34A1 PAF1 VSX1 HMMR TM9SF3 PRR5L KCNA4 ARFGEF2 TXNRD2 PDIA4 CHMP2A DNPEP TEKT5 FAM131B UPK3A TBL2 NOC3L TMEM41B TMEM65 TMEM69 A4GNT TMCC1 KPNA4 ZDHHC7 USP33 OTX1 SLC25A13 PNMT KCNJ6 NPFFR1 STXBP5L MMS19 NSDHL METTL14 NKX2-5 NR1H4 MAD2L1 PI4K2B DMRT3 METTL9 TOP2A ANKZF1 NUDCD1 ANLN CEP55 KCNV2 MTFR2 IYD FAR1 NGF NGLY1 IPO7 CCDC60 ARSB RBPJL CDH5 SCN10A GCNT4 TFB1M TBR1 NSMCE2 NMUR2 NSUN4 TRIM24 CYB561D2 GABRA5 KCNF1 PEX1 DNAJB9 LAPTM4A KIF15 CPB1 IGF2BP1 ALB BRD1 KPNA3 YIPF4 EFNB2 ATP2B1 CSMD1 PSMB4 SYNCRIP MAPK1 TDP1 OMA1 VIT CSE1L DDX1 NOP53 GRIP1 CEP89 SERPINI1 SAMTOR NDUFAF1 STRN3 USP7 ERCC6L PHYHIP VPS50 PIGK SVOPL LRRC43 EXOSC8 TFAP2A HOXD13 CYBC1 NEMP1 TASP1 CARTPT FIGN CRYBA4 PDE1C MSL1 BARHL1 DPYSL4 SLC18A3 PPP1R9B SLCO1C1 CDH10 YTHDF2 SMARCC2 ALG6 RAB5A PTPRA RHOT1 TMEM240 MARCKSL1 TBC1D1 DLX1 CPT2 SLC25A3 PAK5 EIF3E ARRDC4 NKX2-3 DHX58 TBC1D15 SPG21 GMEB1 SLC6A15 WNT16 UGGT1 ZNF513 ABCD3 CPT1A LHX3 ASB16 HCK NUP155 TFAP2B CDK1 AP2S1 USP15 OSBPL2 GOLGA5 CDK17 PACSIN2 SERPINB5 STK17B WDHD1 HAPSTR1 NOL7 GABRA2 PPP1R10 ARID5B NEO1 MKKS HSP90B1 BAIAP2L1 PCBD1 LRP8 MKX FOXA2 DNAH5 SPATA16 RPRM ACTL6A GJB5 EOGT MED24 TTC29 PLSCR5 MYO3B RAB11FIP3 ARL14EP SEC61A1 TRAIP DIRAS2 PCNA HPD DBX2 MTREX PCP4L1 KBTBD2 LIN28B DMRT2 GIT1 LAMTOR2 CRY2 SAMD14 ATP6V1C1 EIF4E ZNF692 ARMC8 SCN2A LIX1 SEC63 ESM1 LMAN1 CUL5 ELOVL4 CEP63 DTWD2 PEX5L PCYT1B MCRIP2 SLC9A9 NAA35 VPS35L DDC CCNT1 FIBCD1 VPS26A CFAP65 HK3 TMX3 DTWD1 DIAPH3 NOL11 IFNG TIMM50 MICAL3 PWWP2A C1QL2 SLC6A5 CLPTM1L CDC20B PRKCI STOML2 MYO1A AMOT FGF16 PCSK4 UBXN2A PROM2 SLC35F1 GRM4 CIP2A REEP3 TTC1 PLEKHA3 SPDEF FBH1 MTF2 NAV1 ADPGK CUBN RUVBL1 HOXD3 FSTL5 PI4KB ZDHHC22 BMP3 KHDRBS2 CD164 TRAPPC3L PSMD12 ATP8A1 FUT9 TBC1D19 LPIN2 OTOF TUBD1 TLK1 PPP2R5C KMT5C LRRC49 CAB39 AMDHD1 PXYLP1 EIF1B FERMT2 ADNP2 GOT1 TFRC INTS12 NFIC ZDHHC16 DCAF17 BTG4 COL2A1 LYN ATP6V1A FARSA HTRA3 CASP7 OLFM4 CDH22 IPO5 HOXC6 NR2C2 ANKRD2 BPIFB6 CDH8 N4BP1 LRRFIP2 FZD6 UBE3C HES5 NDNF GTF2H1 LRPAP1 INA DCPH1 METTL6 LRIF1 PFDN1 IARS1 SLITRK1 GSG1 VSTM2A SMARCA2 CACNG5 ZFAT RGS21 LRRK1 CFAP144 C2CD4C STX12 NAT10 CENATAC PIAS3 SEC23IP TRAPPC8 FGF18 RGS17 ARMC1 TBC1D8 MELK LRTM2 MBOAT4 CNOT4 GRM7 ARX BROX RBBP8NL SQSTM1 WNT6 NABP2 DAG1 GSPT1 TM2D1 DNM2 USP2 NEFL PIGF GTF2H5 PDZRN3 SLC30A6 SLC35B3 ZNF536 LDB1 ETFDH DHX36 ISLR2 FAM81B BEST3 SPO11 SNCB MMADHC HOXC10 GYG1 ALG5 PTPN3 XRCC2 RNF139 HOXB13 MBNL1 GOLGA1 WDR1 ODR4 SUGT1 CAV3 KY MYT1 DPF1 SLC6A7 PDC CDC40 GJD2 NAA15 CYP7A1 PLEKHA6 SEC22A SLC4A8 IL18RAP PRDM14 MTMR4 ERCC3 ALX4 GRM1 LIN9 PYROXD2 ITGAV HOXC9 MALT1 WDR75 SST SPTAN1 GALNT6 FRMD7 CDC73 CWC27 OVOL2 MATN4 CREB3L3 FRA10AC1 UBLCP1 CALHM3 NKX2-2 RPUSD4 GGPS1 TAS2R4 XKR7 MEIOC SCFD1 ZMAT4 WNT3A YPEL4 PSMB2 GHR PSEN1 SLC17A5 CEL SUPT6H CLVS2 UXS1 PDCL2 DCLK2 TNFAIP8 FANCL CNGB3 AMIGO2 KIN SMAD5 ADAMTS20 RASSF10 GSTCD INSIG1 DDX4 HELQ KCNK12 UBALD2 BRPF1 CSTF1 CCR9 RAB22A GID8 LRFN1 KCNV1 RBM6 SMAP2 EFR3A KIF2A RAB1A CUL3 ACSL1 AP1M1 UBAP2L SOX10 IRX5 ASB10 ATP6V1B2 CHRNA7 SSBP1 C15orf61 UTP15 ADCY8 ATP13A3 DNMBP TCP11L2 KCNC1 GRIN2A RANBP9 KDSR SH3GLB1 DDX46 GJC2 RPS6KB2 SCN3B ADGRG2 HRH3 TC2N CACNG3 RSPO1 CNTN6 UBA3 CYTH3 E2F7 SLC25A20 LRRC18 PIK3C3 RNF13 IGSF9B RGS10 SRI CTNS ABRA SLC35F4 RUVBL2 LSG1 WNT7B ODF1 GABRG2 P4HB MARCHF4 FASTKD4 CZIB HAND1 SETD6 CEP44 ASF1A HTR3A TIMM21 OPRK1 WT1 NMI MYF6 ITGA4 PNPT1 NDRG4 BMS1 NOS1 OR51E2 GRM3 PPP2R3C THOC7 NBAS KRT80 SAMD7 MAN2A1 NRP1 CACNG2 PLCZ1 PRKG2 MYB DCUN1D4 PAX6 TMEM184C DLX2 SQLE GSC SFXN1 BCAP31 MC4R SPTLC1 STX7 PREP PUS7 EMX1 SYT13 VBP1 OPTC FAM167B MIOS DENND2D PPP2R2A DDX23 SMNDC1 SPATA6 THY1 MAP2K3 STXBP3 SNX13 SYNPR PDP2 GAD1 STAG2 RHBDL3 NR5A1 PARK7 IRF1 HAUS2 NXPH1 SACM1L CHFR ATP2C1 NUP37 PLA2G4F GALNT1 ISYNA1 CTSC C19orf44 DMRTA2 ROCK1 MRPL47 POU4F3 KBTBD13 PDCD10 AP4E1 PLPPR4 CLTC KCNG3 WDR70 CACNA1E PTBP2 ANKS1A RMC1 PNPO MCM4 NAMPT ZNF777 DHX29 GPR26 VGLL2 TRAPPC11 NOB1 YIPF5 KAT2B TTK IFNGR1 RFX5 ASAH1 FIG4 RALA VPS39 PHF6 MANBA WNT8A LMX1A HSPB3 SNX3 MON2 SLC39A9 TBCK EIF4G2 INAVA MORC3 KCTD9 GRXCR2 ALG2 CAND1 TMEM144 CUX2 TWF1 EN2 CELF3 DPH6 OPA1 GRIN2B PTDSS1 SEC24A IL21 TMPRSS15 SEPHS1 SLC8A2 DPH5 PNN VPS18 S1PR4 CRTAC1 SSTR3 AMPD2 UFL1 INTS3 SCRT1 ZPLD1 FOXF1 C22orf23 CSDE1 STRA6 RIBC2 SERPIND1 BACH1 RPN2 NRF1 DCAF15 EIF3A KIFBP CSDC2 SLC5A5 GLMN DUSP29 FBXO8 SLC11A1 LTN1 SHQ1 EYA1 BNC1 AMPH ABL1 SEC24D TMEM174 CLEC3A AZIN1 C8A UCHL5 LIG4 CARS1 TRAPPC12 TYR TRIM23 TMEM179 BLZF1 EIF4G1 EMX2 HOXB6 FEV KIF1A CBX4 HTR1F NUBP1 MARS2 NMBR EXO1 GRK2 CENPK SIM2 CFAP45 TMTC3 GRIK3 WNK1 SDF4 CDX4 CALR SMPDL3A SEC23A LMO1 NCOA5 ZC3H7A C17orf75 GABRA4 TAPT1 GNS TRIM50 ANKRD46 FRMD4B EXOC5 MAPK8IP2 NAP1L4 EGR4 UGGT2 BTBD1 LMX1B LRP2 CNOT6 PRDM2 CHEK2 RRN3 GPA33 SRFBP1 ATP12A TNNC2 SUGP1 RAG2 HOXD8 COG6 FKBP6 CREM HMGCR GRB14 TM9SF2 TGFB2 NISCH SCYL2 FHIP1B TNS2 ZNF395 SEPTIN7 HERC4 ACMSD RNF216 FGFR1 RECK KCNS2 HOXD10 GRIN3B TJP3 HOXB7 G2E3 ISL1 DBT CPA6 UQCR10 CDC27 SLC38A9 SHCBP1 DDX54 PCDH7 PIK3CB KIF18A NDC80 CRNKL1 SHTN1 MSX2 SLC30A7 SPHKAP TMEM128 CYTL1 KCNIP1 EPHA8 TRIM8 DCAF13 TMX4 PPP1R3C CIT TBX5 MDFI RD3L HSD17B7 PRMT9 RACGAP1

Column: mmc8.xlsx-All_conserved-Unnamed_6
Genes (1000): ZNF827 COPB1 EPYC SLC5A7 SLC16A13 KIN EFNB2 ADRA1B REEP1 SLC2A2 RACGAP1 SCGN ABCG5 CSRP1 TIRAP SRSF11 ETV4 GABRG2 SHE TNFRSF9 PSMA3 AKAP12 U2AF2 CNTN6 CCDC174 EPS8 TIAL1 NGFR PRICKLE1 CFL2 EXOSC7 ASPN GPR50 HK1 MSRB3 RRH A1CF HOXB5 SIRT6 ARHGEF28 FAM174B ARSK WNT9A TMEM17 DYTN SLC15A5 SLC7A14 WT1 WNT5A MMRN1 PGM2 ITGB2 NCOA5 NKD1 MDH2 PICK1 ACBD7 HRH3 HARS2 PEPD DAD1 PTPN6 CRTAC1 EN2 NEIL1 TFF2 NUDCD3 SRC CPD IGFBP1 AP4E1 PMPCA C2orf42 SYCE3 FAM167B SACS NABP2 RCC1L MPZ CFAP90 ATOSA FAM43A RXRG EIF3F FARP1 HELQ ECE1 PINX1 BPIFC C16orf89 NCOA1 EHD2 NAP1L4 MTA2 GOLGA1 RRN3 LIN54 KBTBD13 NSMCE2 ARNT2 PRLH AQP8 KERA EIF2D HOXB13 SLC6A7 S1PR2 JPH1 ADAMTS1 NTN4 THSD7B WLS PCF11 TBC1D15 EIF2AK4 SASH3 APOA4 SIVA1 LHX1 PLXNC1 GGA1 GPR12 RNF139 CBX2 CRYBA2 PEF1 USP33 ESRRB KDM8 TCF15 MSTN NAPA EAF2 GHRHR PRSS35 HSPA13 SDSL INTS9 GLA SLC28A3 STK25 CPXM1 XKR7 TAB1 CSF3R LGALS8 ABCC8 LONP1 PPP1R1A CLRN3 SYDE1 ADD3 MEF2B PTPRJ SPINK4 MYT1L COLGALT1 CCDC60 VPS18 ZBTB17 EPHA8 CCR10 GTF2H1 AKR1A1 NR0B2 DOK4 ACHE COL28A1 GTF3C4 ZBTB48 MMS22L MCM5 ACTR3 BMP6 DOK2 RBM5 UFSP2 NPM3 ROMO1 RAB11FIP2 CASP8 PDCL2 KCNG2 SH3BP4 COL9A1 XPNPEP3 GPR20 VPS35 ISLR2 COMMD4 GIPC1 NDUFA8 ZC3H7A STRA6 DNAJB4 MLLT10 CASP8AP2 SIL1 LARP6 NSG1 PRDM14 POLR1C CLPS CD79B PCK1 PLOD1 ING1 MVP CDC6 ELAVL2 LHX8 ACLY CLCA2 GRIN2C ARMC8 COQ9 GUF1 ANKS4B ATG5 PPP1CA LRP8 SMPDL3A RPS6KB2 ZNF207 CPA1 RANGAP1 LHX9 DNAJC22 EBF2 CTNNBL1 SLC37A1 HEATR5B FSTL5 KLF15 E2F8 MED1 LSMEM1 MITF NKX2-5 SLC30A3 PLK4 CLDN2 NRXN1 GSC PRIMPOL FNDC3A CCNE1 NR0B1 TCEA2 PDE3B SEC61A1 RECQL VEGFA KDM1A CHRND LACTB ARHGAP21 TRPC4 TEPSIN MSH2 ZMYND12 RASGRP3 TNIP1 CARHSP1 ABCD3 BTBD3 ADGRB3 MFN1 SOX17 EPRS1 ODF1 CKAP4 NCF4 FOXK2 ZDHHC13 MOGS DRD2 CDCA3 LMOD2 TRMT10C ABHD11 HEY2 SSR3 XRCC2 C8A AIP DNAJB9 NRP2 BCKDHB ETV5 RNASE12 KLHL4 PAN2 CHRNG CEP55 PIRT LDB3 FANCI TNFRSF13C SLC27A1 CAND1 PIGB PNPT1 COASY PNO1 FGF16 GALNT7 SLC6A5 HAND1 EIF4B GLRX3 CRISPLD2 ADCY8 MAEL TYW5 SYCP2L GARS1 UBL7 PRPF39 SLC16A12 MSH6 DNAI1 FASTKD4 CCNF KLHL38 UPF2 KCNK10 USP5 HSD11B2 AKAP10 CALHM1 SCN2A RGS19 PNMT CP ABLIM2 ELF1 ISL1 CLEC1B CGRRF1 NR2C1 CAV3 FN1 PPARGC1A ASB10 ANGPT2 CEP162 PLK2 GADD45B CLK4 ALDH8A1 MINAR2 CNTN5 ZFC3H1 TTC14 SAE1 ANGEL2 CYB561D2 LRRC49 TCF3 DMRT1 ADIPOQ ZNF518A SCYL2 ATL2 DCN TELO2 ZBTB1 MICAL3 RAB20 DUSP1 SLC39A12 MOCS3 HOXB6 ACTC1 KIF13A HCFC2 GPS1 SWAP70 ENDOU HDC CLCA1 HMOX2 CRELD2 GP2 SMARCA4 SLC39A13 CDC20 WWTR1 TMEM131L DNAJC13 LRRC75A CDH8 TBXAS1 PRPF19 ADCY5 MERTK EMX2 SLC25A16 MVD SLITRK3 MYDGF KLHDC4 PPIL2 CNGB3 CFAP144 SLC32A1 SMPX PEX13 SLC10A2 MRAP2 EREG ESS2 NUBP2 KCNMB1 KBTBD2 CPSF2 SLC30A1 SLC25A48 DCAF12 OSBP TMEM39A TBC1D23 GAL HYOU1 TTC21B RARS2 ATOH7 POLK ARL14 PAXBP1 MYOT SNRPC GKN2 NME8 PIWIL1 SLC38A6 C2CD5 CCR5 ZCCHC14 MAEA ABHD17A DRAP1 SNAI1 G2E3 VSTM2A WDR76 UTP4 IGFBP7 TFEB SGSM1 RAE1 CALCR ALX3 HOXC10 MYOCD RORB PHB1 BOLA1 NFKBIE TRIM50 USO1 SMARCA5 HOXD8 BRI3 TYR DLK1 NXPH4 MIEF2 ARCN1 INHA DDX55 HCN1 PDGFB DENND4C GABRA5 PNISR RABEPK LMNB1 RHCG MRE11 PAF1 SEC11A CAP2 BLTP3A TMC2 WRAP73 TRAPPC8 HOXC11 RASD1 B9D1 F13B PPIL6 ECEL1 SAMM50 CLDN19 ACAN CDC7 CAMKK1 COL8A1 MET PTBP2 OTC BCAN DDX5 SLC18A3 PLXND1 CDK5RAP3 NKX2-2 SDAD1 DCPS GNAI2 SLC5A12 DDRGK1 PEX14 CEP250 C18orf63 TCF21 TBL3 ADGRB2 FETUB FGF23 MYO1F HOXC6 ETV1 GRM4 STXBP1 EIF3H DOCK1 GLDN PPIP5K2 RBP2 CDC20B YTHDC1 PARPBP CERS3 NXPH2 GPR26 RAB3GAP2 SIN3A PHYHIP TMEM114 OLFM4 NOTUM UQCR10 WDR72 ATP2C1 GRIK3 AIG1 SLC30A5 TIMM10 ESM1 CRYL1 BIN1 IVNS1ABP UQCRQ MRPL37 CD40 RGS10 GLI3 COQ8A CPSF3 SIM2 PLA2G12B SLC45A3 FASTKD1 SLC13A3 LIG1 SYCN URB2 CLEC3A CLIP1 RGS7 MED14 AEBP1 GFI1B TYSND1 VEPH1 LINGO1 RBM19 CNOT1 TBX4 CAPN6 SLC35F4 ALDOB GPX3 COQ5 BCAP31 EEPD1 SLC7A5 EEFSEC SMAD1 KRT23 SPART BLNK SP5 DDX27 HHIPL2 NGB PDIA4 NMBR TOP2A LRRC42 FOXN1 EMX1 PTN NR1H4 EPHX4 DLX2 MPC2 GMPS FMNL2 TGDS GJD2 PHF3 PRP4K CTDP1 KCNK3 RNF13 KIAA2013 MYADML2 ANXA10 RBBP6 ETNPPL ZNF521 IPO7 HOXB7 SLC25A3 LETM1 SLC6A11 GNL2 CLTC DDB1 TBX5 ZDHHC5 TNPO3 STRIP1 PLIN1 UQCRC1 DHRS7B AP2S1 HEPHL1 C12orf43 CRABP1 A4GNT NCAPG2 PRKAG3 TCF7L2 CWC27 SRSF3 CFAP45 FGF22 ZBTB43 PATL1 RORC SF3A1 RRP9 DDOST LSM14A KCNS2 AHSG PES1 FABP1 CENPL HID1 SIPA1L2 MAP3K21 GDF5 SMARCC1 POP5 FMR1 TIMM22 ESF1 NMUR2 FGB OGT LZIC IARS1 ILF2 KLF11 GFRAL TRAPPC9 GIP PITX1 PSMD6 KCTD6 POLR2F ASIC5 NEK9 ENPP7 TRAF4 TFAP2A PRR16 MARF1 GABRA4 DGKG KIF18B YTHDC2 CYP7A1 ZDHHC16 IHH CARTPT HCLS1 MAP7D1 ECSIT ZMAT4 HIP1 GTF3C3 TUBD1 CSRP3 ASB6 PITRM1 TUB TAB2 CLSPN IQGAP2 RECK RAB38 WASHC5 DCUN1D4 PPP1R9B MYLK IFFO1 RRAD RHO LPXN HIF3A SIRT1 MMAA HNRNPU AGXT2 ZCCHC8 SEC13 VSX1 SF3B1 WDR81 NCAPD2 ATP13A3 FARSA WDR59 YEATS2 RCC1 PRDM6 ARSA IRX5 SPIRE1 CASP7 GJB5 ATF3 SEPTIN7 CHAF1A OXR1 KIAA1549L REN KRR1 LSM4 ACOT7 TMEM161B CYB561A3 CDC37 MIX23 CCT7 ZNF318 IL13RA2 BRINP2 TNRC6A DPF1 ELP4 CBX8 TRAPPC13 SOST TOPBP1 MCOLN2 SSTR1 WDHD1 HTRA3 NFKBIZ DLX5 HSPH1 IMP4 FGD3 NDUFA6 NOX1 SART3 MLXIPL TRMT61A PRPF6 HYKK POLQ VPS26B SLC34A1 SIM1 AQR SLC2A6 MYH15 TYRP1 PUM1 CAV2 NPRL3 UNC5B NDUFS3 CPB1 TRMT2A MPP2 TRA2B NID1 LARP1 EIF3B VWA3A SOD3 TNNC2 ALG5 ANGPTL2 SHROOM4 LHX3 PTGES GC EPS15 MCM3 MDFIC2 WDR3 SYT9 REXO2 CBLN2 SCUBE3 HNRNPLL THRB FBP2 ITGA11 GDNF TMEM135 EPC2 ZBTB7C ACOT8 CCDC172 ELAC2 SSTR5 DIS3 FAM124B RSRC2 TRAPPC11 ABCC5 NUP107 PXN AARS2 TRIM29 GHR MC4R NUP98 ARHGAP6 CER1 FAM184B KLHL1 KCTD19 MAP4K3 NTMT1 EFTUD2 CALB2 MASP1 SLC16A5 MID2 N4BP1 CIB1 TNNT1 PSMB3 REEP4 FOXJ1 COL1A1 ARX ALS2 SHOC1 PPP2R3C TNNC1 CNTN2 DACT1 UQCC6 HHATL NHSL1 SCRT1 SLC8A3 ANKRD27 XPNPEP1 OTX1 PRDM16 CIDEC BMPR1B SASH1 EFR3A ORAI1 NPTN POLR1B EIF3A GDF6 COMP CNOT2 TMF1 WNT3A KCNH5 NIBAN2 KCNJ3 PLEKHO1 ONECUT1 RCC2 THOC1 RAD17 CCT5 KCNV2 HORMAD2 GAR1 DGKI EXOSC1 NCKAP1 BRIP1 SETD6 RMI1 SLC25A1 SORBS1 HOXD10 TDRD5 DHX15 ARGLU1 GATA5 PDCD4 TBX20 NFE2L1 NR5A1 CEL FAM135B DHRS7C FTCD SCN3A WDR47 MYPN PRELP IAH1 B3GNT7 KBTBD12 CFAP221 NEIL3 MRPL40 SNCA CFAP65 KY CREM DTNBP1 PTPA SEC23IP NUP210 MYOM3 G6PC1 MMP27 CREB3L3 MCMBP CEMIP DYM CRYBB2 UBTF CLDN14 CCDC71 ITSN1 HGD FAM110D KPNB1 OTOP3 RNPEP EFNB1 SMIM5 SMARCB1 MTHFD1 CDC73 TKFC BLTP3B ALB PCDH10 ME1 PAH MCM4 CCNL2 WDR1 TULP1 ABCC9 CHAT NOL7 MAB21L1 CARS2 ZNF536 POU4F3 KCNQ2 ARHGAP10 TNNI1 DNMT1 RBPMS HNRNPA0 FBXL7 PLCZ1 TEKT3 DENND6B BROX GCG PUSL1
